Paper: PMC11585166
Source: Rummagene, which extracts columns of genes from supplementary tables. Genes are given as human symbols even where the study used another organism, and not in the table's order.

Column: DAD2-16-e70027.nxml-TABLE_4-Gene
Genes (5): SORL1, TREM2, ATP8B4, ABCA1, ABCA7
